Source: Rummagene, which extracts columns of genes from supplementary tables. Genes are given as human symbols even where the study used another organism, and not in the table's order.

Genes (6): GAPDH HSPA1A HSPD1 HSPE1 TJP1 TNF
Column: mmc2.docx-0-Genes

Paper: PMC12804353
